Gene lists read by software from the paper's tables and supplementary files (Rummagene). Names were converted to human gene symbols, whatever the organism studied; row order is not kept.

Genes (31): KLK3, MYO6, C2, NUP98, PTGS1, PNP, UBC, PAX5, SEC13, HCK, EPN1, UBB, FCGR2A, LTF, DBT, IGF1R, CPSF3, MT-CYB, CDKN1B, ATG4A, PATJ, RAC1, SERPINC1, PCNA, UBA52, NCF2, EIF2S1, ADAM17, RPS27A, FBP1, GAD1
Column: ijms-26-10884.nxml-Table_1-Gene

Genes (5): CDKN1B, UBA52, UBC, RPS27A, HCK
Column: ijms-26-10884.nxml-Table_2-Gene

Paper: PMC12652573
